Gene lists read by software from the paper's tables and supplementary files (Rummagene). Names were converted to human gene symbols, whatever the organism studied; row order is not kept.

Genes (32): ALB, ALOX5, BECN1, CAPG, CAV1, CDKN2A, CXCL2, CYBB, DPP4, DRD4, DUOX2, FTH1, HBA1, HIC1, HNF4A, IL6, MUC1, MYB, NCF2, NNMT, NOS2, PLIN2, PRDX1, PTGS2, RGS4, RRM2, SAT1, SLC2A3, SLC40A1, SLC7A5, STMN1, ZFP36
Column: Table2.XLSX-Sheet1-Table_S2_Identification_of_ferroptosis-related_lncRNAs
Caption: Click here for additional data file

Genes (240): ABCC1, ACO1, ACSF2, ACSL3, ACSL4, ACVR1B, AGPAT3, AIFM2, AKR1C1, AKR1C2, AKR1C3, ALB, ALOX12, ALOX12B, ALOX15, ALOX15B, ALOX5, ALOXE3, ANGPTL7, ANO6, ARRDC3, ASNS, ATF3, ATF4, ATG13, ATG16L1, ATG3, ATG4D, ATG5, ATG7, ATM, ATP5MC3, ATP6V1G2, AURKA, BACH1, BAP1, BECN1, BID, BMAL1, BNIP3, BRD4, CA9, CAPG, CARS1, CAV1, CBS, CD44, CDKN1A, CDKN2A, CDO1, CEBPG, CHAC1, CHMP5, CHMP6, CISD1, CISD2, CS, CXCL2, CYBB, DDIT3, DDIT4, DNAJB6, DPP4, DRD4, DRD5, DUOX1, DUOX2, DUSP1, EGFR, EGLN2, EIF2AK4, EIF2S1, ELAVL1, EMC2, ENPP2, EPAS1, FADS2, FANCD2, FBXW7, FH, FLT3, FTH1, FTL, FTMT, G6PD, GABARAPL1, GABARAPL2, GABPB1, GCH1, GCLC, GDF15, GLS2, GOT1, GPT2, GPX2, GPX4, HAMP, HAVCR1, HBA1, HELLS, HERPUD1, HIC1, HIF1A, HILPDA, HMGB1, HMOX1, HNF4A, HRAS, HSD17B11, HSF1, HSPA5, HSPB1, IDH1, IFNG, IL33, IL6, IREB2, ISCU, JDP2, JUN, KEAP1, KLHL24, KRAS, LAMP2, LONP1, LPCAT3, LPIN1, LURAP1L, MAFG, MAP1LC3A, MAP3K5, MAPK1, MAPK14, MAPK3, MAPK8, MAPK9, MIOX, MT1G, MT3, MTDH, MTOR, MUC1, MYB, NCF2, NCOA4, NF2, NFE2L2, NFS1, NGB, NNMT, NOS2, NOX1, NOX3, NOX4, NOX5, NQO1, NRAS, OTUB1, OXSR1, PANX1, PCK2, PEBP1, PGD, PHKG2, PIK3CA, PLIN2, PLIN4, PML, PRDX1, PRDX6, PRKAA1, PRKAA2, PROM2, PSAT1, PTGS2, RB1, RELA, RGS4, RIPK1, RPL8, RRM2, SAT1, SCD, SCP2, SELENOS, SESN2, SETD1B, SIRT1, SLC1A4, SLC1A5, SLC2A1, SLC2A12, SLC2A14, SLC2A3, SLC2A6, SLC2A8, SLC38A1, SLC3A2, SLC40A1, SLC7A11, SLC7A5, SNX4, SOCS1, SP1, SQSTM1, SRC, SRXN1, STAT3, STEAP3, STMN1, TF, TFAP2C, TFR2, TFRC, TGFBR1, TLR4, TMBIM4, TNFAIP3, TP53, TP63, TRIB3, TSC22D3, TUBE1, TXNIP, TXNRD1, UBC, ULK1, ULK2, VDAC2, VEGFA, VLDLR, WIPI1, WIPI2, XBP1, YWHAE, YY1AP1, ZEB1, ZFP36, ZFP69B, ZNF419
Column: Table1.XLSX-Sheet1-Table_S1_Ferroptosis-related_genes_extracted_from_the_FerrDb_database
Caption: Click here for additional data file

Genes (240): ABCC1, ACO1, ACSF2, ACSL3, ACSL4, ACVR1B, AGPAT3, AIFM2, AKR1C1, AKR1C2, AKR1C3, ALB, ALOX12, ALOX12B, ALOX15, ALOX15B, ALOX5, ALOXE3, ANGPTL7, ANO6, ARRDC3, ASNS, ATF3, ATF4, ATG13, ATG16L1, ATG3, ATG4D, ATG5, ATG7, ATM, ATP5MC3, ATP6V1G2, AURKA, BACH1, BAP1, BECN1, BID, BMAL1, BNIP3, BRD4, CA9, CAPG, CARS1, CAV1, CBS, CD44, CDKN1A, CDKN2A, CDO1, CEBPG, CHAC1, CHMP5, CHMP6, CISD1, CISD2, CS, CXCL2, CYBB, DDIT3, DDIT4, DNAJB6, DPP4, DRD4, DRD5, DUOX1, DUOX2, DUSP1, EGFR, EGLN2, EIF2AK4, EIF2S1, ELAVL1, EMC2, ENPP2, EPAS1, FADS2, FANCD2, FBXW7, FH, FLT3, FTH1, FTL, FTMT, G6PD, GABARAPL1, GABARAPL2, GABPB1, GCH1, GCLC, GDF15, GLS2, GOT1, GPT2, GPX2, GPX4, HAMP, HBA1, HELLS, HERPUD1, HIC1, HIF1A, HILPDA, HMGB1, HMOX1, HNF4A, HRAS, HSD17B11, HSF1, HSPA5, HSPB1, IDH1, IFNG, IL33, IL6, IREB2, ISCU, JDP2, JUN, KEAP1, KLHL24, KRAS, LAMP2, LONP1, LPCAT3, LPIN1, LURAP1L, MAFG, MAP1LC3A, MAP3K5, MAPK1, MAPK14, MAPK3, MAPK8, MAPK9, MIOX, MT1G, MT3, MTDH, MTOR, MUC1, MYB, NCF2, NCOA4, NF2, NFE2L2, NFS1, NGB, NNMT, NOS2, NOX1, NOX3, NOX4, NOX5, NQO1, NRAS, OTUB1, OXSR1, PANX1, PCK2, PEBP1, PGD, PHKG2, PIK3CA, PLIN2, PLIN4, PML, PRDX1, PRDX6, PRKAA1, PRKAA2, PROM2, PSAT1, PTGS2, RB1, RELA, RGS4, RIPK1, RPL8, RRM2, SAT1, SCD, SCP2, SELENOS, SESN2, SETD1B, SIRT1, SLC1A4, SLC1A5, SLC2A1, SLC2A12, SLC2A14, SLC2A3, SLC2A6, SLC2A8, SLC38A1, SLC3A2, SLC40A1, SLC7A11, SLC7A5, SNX4, SOCS1, SP1, SQSTM1, SRC, SRXN1, STAT3, STEAP3, STMN1, TAFAZZIN, TF, TFAP2C, TFR2, TFRC, TGFBR1, TLR4, TMBIM4, TNFAIP3, TP53, TP63, TRIB3, TSC22D3, TUBE1, TXNIP, TXNRD1, UBC, ULK1, ULK2, VDAC2, VEGFA, VLDLR, WIPI1, WIPI2, XBP1, YWHAE, YY1AP1, ZEB1, ZFP36, ZFP69B, ZNF419
Column: Table1.XLSX-Sheet1-Unnamed_2
Caption: Click here for additional data file

Genes (469): ABHD3, ACADL, ACKR3, ACOT11, ADAT3, ADCY5, ADGRE5, ADGRV1, AFF3, AFMID, AKAP12, ALX4, AMH, ANG, ANGPTL4, ANK1, ANLN, APOA1, APOBEC3B, AR, AREG, ARHGAP11A, ARHGEF2, ARHGEF25, ARHGEF37, ARPC2, ASF1B, ASPM, ATAD2, ATP8B3, AURKA, AURKB, B3GNT8, B4GALT2, BANK1, BCAT1, BEX5, BHMT2, BIRC5, BMP1, BMP7, BOK, BUB1, BUB1B, C1QL4, C3, CA2, CACNB3, CALB2, CBR3, CBX2, CCNA2, CCNB1, CCNB2, CCNF, CD164L2, CD248, CDC20, CDC25A, CDC25C, CDC45, CDC6, CDC7, CDCA2, CDCA3, CDCA5, CDCA7, CDCA8, CDHR5, CDK1, CDK6, CDKN2A, CDKN3, CDT1, CENPA, CENPF, CENPK, CENPM, CENPO, CENPU, CENPW, CEP55, CERCAM, CHAF1B, CHEK1, CHEK2, CILP2, CIMAP3, CIP2A, CKAP2L, CKS1B, CKS2, CLDN3, CLTRN, COL15A1, COL1A1, COL3A1, COL4A1, COL4A2, COL5A1, COL5A2, COL5A3, COL6A2, COLGALT1, COX20, CPNE4, CSKMT, CTHRC1, CTSK, CTSV, CXCL8, CYP11B2, CYP26B1, CYP39A1, CYP3A5, DACH1, DACT3, DDAH2, DDX39A, DENND4B, DEPDC1, DLGAP5, DMKN, DNALI1, DNASE1L3, DNM1, DNMT1, DOC2B, DOT1L, DPP10, DSCC1, DTL, DTYMK, DUSP26, DUSP5, DZIP1, EBF4, ECT2, EFNA2, EID3, EIF4EBP1, ELAPOR2, ELOVL7, EMB, EN1, ENC1, ENPP6, ENTREP3, EPN3, EPRS1, ESPL1, ETV4, EXO1, EZH2, F8, FAAH2, FAM111B, FANCA, FANCC, FANCD2, FANCE, FANCG, FANCI, FARP1, FAT1, FBLN1, FBN2, FBXO10, FBXO2, FBXO5, FCN2, FEN1, FN1, FOLH1, FOXA2, FOXD1, FOXM1, FSCN1, FZD8, G0S2, GAS2L3, GATA1, GATA3, GATA4, GDNF, GFRA2, GGH, GINS1, GINS2, GINS4, GJC1, GNB4, GOLT1A, GPC6, GPR153, GPR3, GPSM2, GREM2, GRIA3, GSDMD, GSTA1, GSTA2, GTSE1, H1-0, H2AC20, H2AX, HAS1, HAUS8, HELLS, HHIPL2, HIC2, HJURP, HMGA1, HMGB2, HMMR, HOXA11, HOXB5, HOXB8, HOXC10, HOXC13, HOXC9, HROB, IBSP, IFFO2, IGF2BP2, IGSF11, IL20RB, IMPDH1, IQGAP3, ISL1, JPH2, KAZALD1, KCNK15, KIF11, KIF18A, KIF18B, KIF20A, KIF20B, KIF23, KIF2C, KIF4A, KIFC1, KLF4, KLF6, KLK1, KLK10, KNSTRN, KPNA2, LAMA4, LBH, LBHD1, LDHD, LHB, LMNB1, LMNB2, LMOD1, LOXL2, LPAR2, LRFN4, LRRC17, LRRC38, LTBP1, LY6D, LY75, MAP4K4, MARVELD1, MASP1, MASTL, MCM2, MCM5, MCM6, MCM7, MELK, METRNL, MFAP2, MICAL1, MKI67, MMP1, MMP14, MMP17, MMP9, MOB4, MSX2, MT-ND4L, MTFR2, MUC1, MXD3, MYBL2, MYC, MYH14, NALF2, NAP1L2, NAT14, NCAPD2, NCAPG, NCAPG2, NCAPH, NDC80, NECAB2, NEK2, NEK6, NEMP1, NETO2, NFIL3, NID1, NID2, NKX3-2, NME5, NPAS2, NPNT, NR0B2, NR1H3, NR4A2, NR4A3, NRGN, NSG1, NSMF, NTSR2, NUF2, NXN, OIP5, OLFML2B, PAQR6, PBK, PCLAF, PCOLCE, PGF, PGGHG, PHF19, PHGDH, PHKG1, PITX1, PKMYT1, PKN3, PLAC1, PLCXD3, PLEKHG2, PLK1, PLK4, PLXNA2, PNMA6A, POC1A, POLD1, POLE2, PPL, PRC1, PRR11, PRRX2, PRSS35, PSMC3IP, PSME4, PSRC1, PTGFR, PTK7, PTTG1, PYCR1, RAB37, RACGAP1, RAD51, RAD51AP1, RAD54L, RAI2, RARRES2, RBPMS2, RECQL4, REEP4, REEP6, REG3G, RHEBL1, RMI2, RNF180, ROBO1, RORC, RRAD, RRM2, RUNDC3A, RUSC1, SACK1D, SCARA3, SCGN, SCT, SEPTIN5, SERPINI1, SFRP1, SGO2, SHCBP1, SIX2, SKA3, SKP2, SLC20A1, SLC26A6, SLC29A1, SLC46A3, SLC7A1, SLC7A4, SLC7A5, SLC7A7, SLFN13, SLPI, SMKR1, SNAI2, SNCG, SPAG5, SPC24, SPC25, SPHK1, SPRR2B, STMN1, SYCE2, SYN1, SYTL5, TACC3, TBX2, TBXA2R, TCF19, TCF3, TEAD4, TEDC1, TEDC2, TFRC, TGFB1I1, TGIF2, TIMELESS, TK1, TLCD1, TMEM44, TMEM54, TMSB10, TMSB15A, TNFSF13B, TONSL, TOP2A, TOR4A, TP53I3, TPBG, TPPP3, TPX2, TRIM55, TRIP13, TROAP, TSKU, TSPAN12, TTK, TUBB, TUBB2A, TUBB4B, TUBB6, TYMS, UBE2C, UBE2S, UBE2T, UHRF1, VAX2, VEGFC, VPREB3, VWCE, WDR62, WDR76, WNT10B, WNT5A, YWHAH, ZGLP1, ZNF367, ZNF385B, ZNF469, ZNF560, ZNF738, ZWILCH, ZWINT
Column: Table5.XLSX-Sheet1-Table_S5_Differentially_expressed_genes_between_the_low-risk_group_and_high-risk_group
Caption: Click here for additional data file

Paper: PMC9705333
